Paper: PMC8146955
Source: Rummagene, which extracts columns of genes from supplementary tables. Genes are given as human symbols even where the study used another organism, and not in the table's order.

Column: cells-10-01015.nxml--TRIM
Caption: several non-cancerous diseases like rare genetic disorders, neural and neurodegenerative disorders, and cardiac disorders (**Table 1**)  Role beyond cancers: involvement of TRIMs in multiple non-cancerous disordersTRIM63TRIM8TRIM32TRIM76 (CMYA5)TRIM72 (MG53)TRIM1 (MID2)TRIM19 (PML)TRIM20TRIM10TRIM27TRIM5TRIM22TRIM37TRIM50TRIM2
Genes (11): MEFV TRIM10 TRIM2 TRIM22 TRIM27 TRIM32 TRIM37 TRIM5 TRIM50 TRIM63 TRIM8
